Source: Rummagene, which extracts columns of genes from supplementary tables. Genes are given as human symbols even where the study used another organism, and not in the table's order.

Genes (64): A1BG, AHSG, ALB, AMBP, ANXA1, APOA1, APOA2, APOA4, B2M, C3, C4A, CD99, CDH1, CFB, CHGB, CLU, COL11A2, COL18A1, COL1A1, COL1A2, COL2A1, COL3A1, COL4A5, COL5A1, COL5A3, COL7A1, COL9A3, CRNN, CSTA, DNASE1, FGA, FN1, GAPDH, HBA1, HBB, HRNR, HSPG2, KISS1, KRT1, KRT10, KRT25, KRT9, MASP2, MAST4, ORM1, ORM2, PI15, PI16, PIGR, PLG, PTGDS, RABGAP1, SECTM1, SEMG2, SERPINA1, SERPINC1, SERPING1, SPOCK1, SPP1, TMSB4X, TTR, UMOD, XYLT1, ZYX
Column: 41598_2017_15359_MOESM1_ESM.xlsx-SuppTable2-Unnamed_2
Caption: The main steps of the study are outlined in Fig. **1**  Supplementary Tables 1–5

Genes (16): CTSD, CTSK, KLK4, MMP12, MMP13, MMP2, MMP20, MMP26, MMP3, MMP7, MMP8, MMP9, PCSK4, PCSK5, PCSK6, PCSK7
Column: 41598_2017_Article_15359.nxml--Protease
Caption: observed cleavage sites, as described in the Methods section, which yielded a list of **3**  List of predicted proteases with calculated activity scoreActivatedCTSDKLK4PCSK4PCSK5PCSK6PCSK7MMP-7CTSKMMP-26MMP-20MMP-1DeactivatedMMP-13MMP-9MMP-2MMP-3MMP-8MMP-12

Paper: PMC5680307
